Source: Rummagene, which extracts columns of genes from supplementary tables. Genes are given as human symbols even where the study used another organism, and not in the table's order.

Genes (357): PFKP, AHSA1, FLNB, DNAJC7, RAB15, HSPH1, ATP5F1C, NACA, VCP, PGK1, DNAJB4, KRI1, HMGN2, UBA1, MTHFD1, COPE, ABCF3, DHX37, MDH1, PGD, PSMB2, SEPTIN8, CCT8, RAB7A, ATP5F1B, FSCN1, NMT1, CHORDC1, PGM1, PRKCI, PSMA8, PFAS, RNASE4, COPG1, SEC24C, SEC61B, EEF1D, CDC42, PEPD, LMNA, CCT6A, CKB, PSMA3, DHX16, C9, CKAP4, PGAM1, GOLT1B, NFIA, CD44, SQSTM1, G6PD, PSMA6, CSE1L, PSMB6, DNAJA3, DARS1, BSG, YWHAG, HGH1, DDX39A, SRP68, EPRS1, KRT74, LDHB, DCAF7, PSMC1, NOD1, DNAJB12, PPP2R2A, UQCRC2, DDA1, TPM3, SNX9, GFPT1, RAF1, TUBB4A, ANKRD9, ACOT9, GSR, SEC22B, NEK9, SLC2A1, HSP90B1, PCBP3, PAPSS2, DNAJA1, PDIA4, USP5, RBBP7, SEPTIN9, IDH1, NDUFA9, DHCR24, VDAC2, NPEPPS, TUBB6, NPM1, FAF2, CCT5, LRRC14, SHF, CPS1, SAR1B, EZR, NCDN, TRIM38, STIP1, VDAC3, PSMD3, PHF8, USP7, EBNA1BP2, HSPD1, SLC16A3, SLC25A11, RPTOR, AKR1B1, STAM2, OLA1, ALDOA, HSP90AB1, RBBP4, ABCF2, VN1R5, BZW2, CAP1, NAP1L4, IPO7, PPP5C, SLC25A13, ITPR1, HSD17B4, BASP1, RUVBL2, PSMC6, CLPB, PPIL2, SYMPK, PPIA, RRM1, COPB1, MCM7, NUDC, JARID2, CTSD, MCM3, LGALS3BP, ARCN1, HMMR, CTPS1, TOP1MT, CAD, SEC23B, ATP5F1A, KRT85, TALDO1, YWHAE, TUBA1A, PCNA, ABCD3, EIF3K, ENO1, ZG16B, PSMB5, ALDH18A1, SNX8, TFRC, KLC1, ATP2A2, SLC25A12, FBXO22, PDCD6IP, CAPZB, AFG2B, SLC36A2, PRPF6, MYO1E, MDH2, MIDEAS, GTPBP6, STUB1, RAB35, TIMM23B, VCL, YWHAZ, PCID2, AIMP2, PA2G4, PAN3, CALR, GART, PPP2CB, RTN4, PFN1, PPP6C, P4HB, EEF1G, PDIA3, ANXA11, SEPTIN2, GTPBP1, FASN, RDX, METTL3, TXNRD1, TUBA4A, SRP72, ANXA6, MSH6, TUFM, TXN, C5, LYAR, PPP2R1A, ARG1, PFKM, ARAF, ATP1A1, NUP160, AHSG, OGT, NCBP3, THOC3, ARFIP1, POR, ANXA7, ANP32A, SEC24B, CACYBP, APMAP, RAB11A, CNP, ATP5MF-PTCD1, MBOAT7, HSPB1, SERPINB1, ENO3, PWP1, HADHB, HSPA4, VDAC1, ISG15, SLC3A2, RCN2, TNPO1, ALDOC, KYNU, ART4, XDH, RUVBL1, WDHD1, PHB1, CCT3, GEMIN4, DIAPH2, PAICS, NME1-NME2, ANXA1, GPI, B4GALT1, AIFM1, SLC7A5, CCT2, EIF5, XPOT, GANAB, ACP7, TMED10, DNAJB1, AMBRA1, TIMM50, FANCA, FUBP1, CFL1, KIFC3, RPS27, TKT, PDIA6, RPN2, GSPT2, KARS1, SEC23A, SLC25A1, ATAD3A, ARF4, ATIC, CDC37, RAN, RAB1A, S100A8, TARS1, RPN1, ACLY, HDAC2, TMEM33, CTSB, RAB10, FKBP4, CCT4, BAG3, TCP1, PHGDH, ANXA5, DDB1, PRDX2, PTGR1, MSN, PPIB, LMNB1, KIFC1, ACADVL, SLU7, HSP90AA1, CCAR1, NDUFS2, DNAJA2, HAS1, BAG5, COPA, SAP18, DLD, FLII, MAPK1, ARF3, SEC61A1, CANX, CAND1, SLC1A5, ASS1, PRP4K, UGDH, PSMA4, GSPT1, TPI1, CORO2A, ERBIN, CCT7, PSMD5, MCM4, SUGT1, MAT2A, CUL4A, TRIP13, MARS1, EEF2, CATSPERT, AFF2, CLPX, RHOC, C2CD3, PSMC3, SDHA, RPAP3, PSMD2, DYNLL1, COPB2
Column: ADVS-12-2411320-s001.xlsx-Sheet1-gene_symbol

Paper: PMC11948009
